Gene lists read by software from the paper's tables and supplementary files (Rummagene). Names were converted to human gene symbols, whatever the organism studied; row order is not kept.

Genes (8): ACTB FGF7 GALNT1 GALNT3 GALNT4 GALNT6 MMP8 MMP9
Column: v1.xml-Table_1-Gene

Paper: PMC3169302
